Source: Rummagene, which extracts columns of genes from supplementary tables. Genes are given as human symbols even where the study used another organism, and not in the table's order.

Genes (7): HSD3B2 GAPDH CYP11B2 HSD11B2 CYP11B1 CYP11A1 CYP17A1
Column: IJE2017-2021903.nxml--Gene
Caption: CYP17A1, CYP21A2, HSD3B2, and StAR and in the two metabolising genes (HSD11B1, HSD11B2) analysed (**Table 2**)  Bioinformatic miRNA target site predictions for corticosteroidogenic genesCYP11B1CYP11B2CYP11A1CYP17A1CYP21A2HSD3B2StARHSD11B1HSD11B2

Paper: PMC5568613
